Paper: PMC6994577
Gene lists read by software from the paper's tables and supplementary files (Rummagene). Names were converted to human gene symbols, whatever the organism studied; row order is not kept.

Column: 41467_2020_14471_MOESM3_ESM.xlsx-Fig_6d-Unnamed_1; 41467_2020_14471_MOESM3_ESM.xlsx-Suppl_Fig_6f-Unnamed_1
Genes (14): CCL3 CCL2 CCL11 CCL17 CCL4 CCL22 TNF CXCL13 CCL5 CXCL10 CCL19 CXCL9 CXCL5 CXCL2
